Paper: PMC13785756
Source: Rummagene, which extracts columns of genes from supplementary tables. Genes are given as human symbols even where the study used another organism, and not in the table's order.

Column: dmj-2025-0495-Supplementary-Table-1.pdf-0-Unnamed_0
Genes (5): CASP8 ENO3 HP IFNG SLC2A1

Column: dmj-2025-0495-Supplementary-Table-1.pdf-1-Genes
Genes (5): BNIP3 CD36 MYC PDK4 SLC2A1
